Paper: PMC13731319
Source: Rummagene, which extracts columns of genes from supplementary tables. Genes are given as human symbols even where the study used another organism, and not in the table's order.

Column: Table1.docx-0-Cytokine_pg_ml
Genes (5): IL10, IL2, IL17A, IL6, IL4
